Paper: PMC5123402
Gene lists read by software from the paper's tables and supplementary files (Rummagene). Names were converted to human gene symbols, whatever the organism studied; row order is not kept.

Column: 13059_2016_1106_MOESM1_ESM.xlsx-Table_S2-Unnamed_3
Genes (9): ACSM5, AGA, CPS1, DMGDH, HAO2, KYAT1, NAT8, PRODH, SYCE2

Column: 13059_2016_1106_MOESM1_ESM.xlsx-Table_S3-Unnamed_1
Genes (6): ACY1, AGA, DMGDH, HAO2, KYAT1, PRODH

Column: 13059_2016_1106_MOESM1_ESM.xlsx-Table_S4-Unnamed_1
Genes (12): ACY1, AGA, DMGDH, GCDH, GOT2, HAO2, IDO1, KYAT1, OLFM3, PRODH, SLC1A2, USP7

Column: 13059_2016_1106_MOESM1_ESM.xlsx-Table_S5-Unnamed_1
Genes (28): ACAD8, ACY1, AGA, ALMS1, BEND7, C20orf144, CALN1, DMGDH, EHD2, GCDH, HAL, HAO2, IDO1, KYAT1, MANEAL, NMB, PAH, PAOX, PRODH, RHBDL3, SLC1A2, SLC22A1, SLC25A45, SLC6A12, SLIT3, TRIM50, USP7, ZNF829

Column: 13059_2016_1106_MOESM1_ESM.xlsx-Table_S10-Unnamed_1
Genes (15): ACSM5, ACY3, AFG2B, AGA, CPS1, DDC, DMGDH, HAO2, IQCF2, JAM3, NAT8, PRODH, SAT2, SYCE2, VNN1

Column: 13059_2016_1106_MOESM1_ESM.xlsx-Table_S11-Unnamed_1
Genes (141): ACSM2A, ACSM2B, ACSM5, ACTG2, ACY3, AFG2B, AGA, ALDH3B2, ALMS1, ASIC5, ASPG, ATP11B, ATP1B2, BHMT, BHMT2, C16orf46, C2orf78, CABP2, CALR, CARD9, CBS, CDC42BPA, CEP89, COXFA4L3, CPS1, CPT2, CSMD1, CXCR4, CYP4V2, CZIB, DARS1, DCUN1D1, DDC, DGCR6, DISP2, DMGDH, DUOX2, DUSP11, EGR4, F12, FAAP24, FARSA, FIGNL1, FXR2, GADD45GIP1, GATM, GCH1, GCKR, GCSH, GGT1, GNPTAB, GOT2, GPC5, GRB10, GTF2H1, HAL, HAO2, HPS5, HS3ST3B1, HSD3B2, IGF2R, IKZF1, IQCF2, IQCF3, IQCF5, IQSEC3, IRF1, IVD, JMY, KDM2A, KLKB1, KNSTRN, KYAT1, LAMP3, MAP3K1, MAP3K19, MAPT, MCCC1, MCF2L2, MCM6, MED23, MYO3B, NAT8, NDUFV1, NOTO, NUDT19, PDLIM4, PHGDH, PHKG1, PIEZO2, POLI, PPDPFL, PRODH, PSPH, PTPRD, R3HDM1, RAB11FIP5, RAB3GAP1, RAD23A, REV3L, RGS9BP, RIMBP3, RNASEH2A, RTBDN, SACM1L, SALL3, SAT2, SHBG, SLC16A10, SLC16A9, SLC1A4, SLC22A1, SLC22A4, SLC22A5, SLC28A2, SLC38A7, SLC52A1, SLC60A2, SLC6A12, SLC6A13, SLC6A20, SLC7A5, SLC7A9, SLCO3A1, SLITRK1, SNAI2, STAMBP, SUMF2, SYCE2, TAAR1, TAAR2, TBC1D13, TDO2, TDRD12, TDRD3, TMEM134, TMEM191B, TPRKB, VNN1, VNN2, WDR97

Column: 13059_2016_1106_MOESM1_ESM.xlsx-Table_S12-Unnamed_1
Genes (5): AGA, DMGDH, HAO2, KYAT1, PRODH

Column: 13059_2016_1106_MOESM1_ESM.xlsx-Table_S13-Unnamed_1
Genes (5): ACSM5, AGA, DMGDH, HAO2, PRODH
